Paper: PMC12433160
Gene lists read by software from the paper's tables and supplementary files (Rummagene). Names were converted to human gene symbols, whatever the organism studied; row order is not kept.

Column: tau-14-08-2439.nxml-Table_1-Evaluated_genes
Genes (8): AR, CYP17A1, CYP19A1, ESR1, ESR2, GATA3, SRD5A2, VDR
